Paper: PMC10955087
Gene lists read by software from the paper's tables and supplementary files (Rummagene). Names were converted to human gene symbols, whatever the organism studied; row order is not kept.

Column: fcvm-11-1342173.nxml-Table_1-Group_members
Genes (14): KLF12, KLF11, KLF5, KLF4, KLF6, KLF10, KLF13, KLF2, KLF8, KLF14, KLF16, KLF7, KLF17, KLF18
